Paper: PMC10682001
Source: Rummagene, which extracts columns of genes from supplementary tables. Genes are given as human symbols even where the study used another organism, and not in the table's order.

Column: 41467_2023_43470_MOESM5_ESM.xlsx-Sheet1-Gene_Name
Caption: (median: 0.13), whereas most late proteins have negative SG-ls enrichment scores (median: −0.57) (Fig. **2**)  Supplementary Dataset 2
Genes (385): ABCF1, ACO1, ACTB, ACTN1, AHNAK2, AIMP1, AIMP2, ALDH18A1, ANXA1, ANXA2, ANXA5, ANXA6, AP1G1, AP2A1, AP2B1, AP2M1, ARHGDIA, ARHGEF2, ARHGEF40, ASPH, ATAD3A, ATIC, ATXN2, BAG2, BAIAP2, BZW1, CAD, CALM3, CAPRIN1, CAPZA1, CAPZA2, CAPZB, CCT3, CCT6A, CD59, CDK1, CDK6, CFL1, CHCHD3, CKAP5, CLASP1, CLIC1, CLTC, CNN1, CNN3, CNOT1, COPA, CPSF6, CPSF7, CRYAB, CSDE1, CTNNA1, CTNND1, DARS1, DCP1B, DCTN1, DDX1, DDX17, DDX20, DDX3X, DDX5, DDX6, DHFR, DHX30, DHX9, DKC1, DLG5, DNAJA1, DNAJC13, DPM1, DST, DYNLL1, EDC4, EEF1G, EIF2AK2, EIF2S1, EIF3A, EIF3B, EIF3CL, EIF3D, EIF3E, EIF3F, EIF3G, EIF3I, EIF3L, EIF4A1, EIF4A3, EIF4E2, EIF4G1, EIF4G2, EIF4H, EIF5A, ELOB, ENO1, EPHA2, EPRS1, ERC1, ESYT1, EWSR1, FASTKD4, FBL, FHOD1, FLNA, FLNC, FLOT1, FLOT2, FNDC3B, FSCN1, FUBP3, FUS, FXR1, G3BP1, G3BP2, G6PD, GCN1, GEMIN4, GEMIN5, GIGYF2, GLIPR2, GNAI2, GNAI3, GNB2, GNG12, GPRC5A, GRSF1, GSN, H1-2, H1-4, H2AZ1, H2BC12, H3C1, H4C1, HDLBP, HNRNPA1, HNRNPA2B1, HNRNPA3, HNRNPC, HNRNPD, HNRNPDL, HNRNPF, HNRNPH1, HNRNPH2, HNRNPH3, HNRNPK, HNRNPL, HNRNPM, HNRNPR, HNRNPU, HNRNPUL1, HSP90AA1, HSP90AB1, HSPA8, IARS1, IGF2BP2, ILF2, ILK, IPO4, KANK2, KARS1, KHDRBS1, KHDRBS3, KIAA1217, KIF23, KPNA2, KPNA6, KPNB1, LARP4, LGALS1, LSM12, LSM14B, LUZP1, MACF1, MAGEC1, MAGED1, MAGED2, MARS1, MATR3, METAP1, MISP, MOV10, MPRIP, MPST, MTHFD1, MYBBP1A, MYH10, MYH9, MYL12B, MYL6, MYO1B, MYO1C, MYO1D, MYO6, NCAPD2, NDC80, NDUFA5, NDUFA6, NONO, NOP56, NPM1, NQO1, NT5DC2, NUCLEOLIN, NUDT21, NUMA1, PA2G4, PABPC1, PABPC4, PAFAH1B3, PALLD, PARP1, PBK, PCBP1, PKM, PKP2, PLEC, PLOD1, PLOD3, PMVK, POLR2B, PPIA, PPP1CA, PPP2R5D, PRDX1, PRKDC, PRKRA, PSMA5, PSMC3, PSMD2, PSPC1, PTBP1, PUS1, QARS1, RACGAP1, RACK1, RAI14, RALY, RAN, RARS1, RBM14, RBM4, RBMS2, RBMX, RECQL, RFC3, RFC4, RFC5, RPL10, RPL10A, RPL11, RPL12, RPL13, RPL13A, RPL14, RPL15, RPL17, RPL18, RPL18A, RPL19, RPL21, RPL22, RPL23, RPL23A, RPL24, RPL26, RPL27, RPL27A, RPL28, RPL3, RPL30, RPL31, RPL32, RPL34, RPL35, RPL35A, RPL36, RPL36A, RPL4, RPL5, RPL6, RPL7, RPL7A, RPL8, RPL9, RPLP0, RPLP1, RPLP2, RPS10, RPS11, RPS12, RPS13, RPS14, RPS15, RPS15A, RPS16, RPS17, RPS18, RPS19, RPS2, RPS20, RPS23, RPS24, RPS25, RPS26, RPS27, RPS28, RPS3, RPS3A, RPS4X, RPS5, RPS6, RPS7, RPS8, RPS9, RRBP1, RSL1D1, RTCB, RTRAF, RUVBL1, RUVBL2, S100A10, SAMD4A, SEC13, SEC16A, SEC24C, SEPTIN7, SF3B1, SF3B3, SFPQ, SGPL1, SH3BP4, SH3GLB1, SLC25A5, SLC25A6, SMC2, SMN1, SND1, SNRNP200, SNRPB, SNTB2, SPTBN1, SQSTM1, STAT1, STAU1, STAU2, SYNCRIP, SYNPO, TACO1, TAF15, TAGLN2, TARDBP, TARS1, TCP1, TJP1, TJP2, TLN1, TMOD3, TNPO1, TNS3, TOP1, TPM1, TRIM25, TRIO, TSLIG3A, TSLIG3B, TST, TTLL12, TUBA3D, TUBB4B, TUBB6, TYMS, U2AF2, UBA1, UBAP2L, UMPS, UNC13D, UPF1, USP10, VCP, XRCC5, XRCC6, YBX1, YES1, YTHDF1, YWHAH, ZC3HAV1

Column: 41467_2023_43470_MOESM4_ESM.xlsx-proteomic_profile-Gene_Name
Caption: of the isolated SG samples identified a total of 442 proteins from the combined G3BP**1**  Supplementary Dataset 1
Genes (442): ABCD3, ABCF1, ABLIM1, ACO1, ACTB, ACTN1, AHNAK, AHNAK2, AIMP1, AIMP2, ALDH18A1, ANLN, ANXA1, ANXA2, ANXA5, ANXA6, AP1G1, AP2A1, AP2B1, AP2M1, ARHGDIA, ARHGEF2, ARHGEF40, ARVCF, ASPH, ATAD3A, ATIC, ATXN2, BAG2, BAIAP2, BZW1, CAD, CALM3, CAPRIN1, CAPZA1, CAPZA2, CAPZB, CAVIN1, CCT2, CCT3, CCT4, CCT6A, CCT7, CCT8, CD59, CDK1, CDK6, CFL1, CHCHD3, CKAP4, CKAP5, CLASP1, CLIC1, CLTC, CNN1, CNN3, CNOT1, COL12A1, COLGALT1, COPA, CPSF6, CPSF7, CRYAB, CSDE1, CTNNA1, CTNND1, DARS1, DBN1, DCP1B, DCTN1, DDX1, DDX17, DDX20, DDX28, DDX3X, DDX5, DDX6, DHFR, DHX30, DHX9, DKC1, DLG5, DNAJA1, DNAJC13, DOCK7, DPM1, DST, DYNLL1, EDC4, EEF1A1, EEF1D, EEF1G, EIF2AK2, EIF2S1, EIF3A, EIF3B, EIF3CL, EIF3D, EIF3E, EIF3F, EIF3G, EIF3I, EIF3L, EIF4A1, EIF4A3, EIF4E2, EIF4G1, EIF4G2, EIF4H, EIF5A, ELOB, ENO1, EPB41L2, EPHA2, EPRS1, ERBIN, ERC1, ESYT1, EWSR1, FADS2, FAF2, FASN, FASTKD4, FBL, FHOD1, FLNA, FLNC, FLOT1, FLOT2, FNDC3B, FSCN1, FUBP3, FUS, FXR1, G3BP1, G3BP2, G6PD, GAPDH, GCN1, GEMIN4, GEMIN5, GIGYF2, GLIPR2, GNAI2, GNAI3, GNAS, GNB2, GNG12, GPRC5A, GRSF1, GSN, H1-2, H1-4, H2AZ1, H2BC12, H3C1, H4C1, HACD3, HDLBP, HNRNPA1, HNRNPA2B1, HNRNPA3, HNRNPC, HNRNPD, HNRNPDL, HNRNPF, HNRNPH1, HNRNPH2, HNRNPH3, HNRNPK, HNRNPL, HNRNPM, HNRNPR, HNRNPU, HNRNPUL1, HSP90AA1, HSP90AB1, HSPA1B, HSPA5, HSPA8, HSPH1, IARS1, IGF2BP2, ILF2, ILK, IMMT, IMPDH2, INF2, IPO4, IQGAP1, IQGAP3, KANK2, KARS1, KHDRBS1, KHDRBS3, KIAA1217, KIF23, KPNA2, KPNA6, KPNB1, KTN1, LARP4, LGALS1, LRRC59, LSM12, LSM14B, LUZP1, MACF1, MAGEC1, MAGED1, MAGED2, MARS1, MATR3, METAP1, MISP, MOV10, MPRIP, MPST, MTHFD1, MVP, MYBBP1A, MYH10, MYH9, MYL12B, MYL6, MYO1B, MYO1C, MYO1D, MYO6, NCAPD2, NDC80, NDUFA5, NDUFA6, NOA1, NOB1, NONO, NOP56, NPM1, NQO1, NT5DC2, NUCLEOLIN, NUDT21, NUMA1, PA2G4, PABPC1, PABPC4, PAFAH1B3, PALLD, PARD3, PARP1, PBK, PCBP1, PDLIM7, PKM, PKP2, PLEC, PLOD1, PLOD3, PMVK, POLR2B, PPIA, PPIB, PPIL1, PPP1CA, PPP1R13L, PPP2R5D, PRDX1, PRKDC, PRKRA, PSMA5, PSMC3, PSMD2, PSPC1, PTBP1, PTPN1, PUS1, QARS1, RACGAP1, RACK1, RAI14, RALY, RAN, RANBP2, RANGAP1, RARS1, RBM14, RBM4, RBMS2, RBMX, RECQL, RFC2, RFC3, RFC4, RFC5, RPL10, RPL10A, RPL11, RPL12, RPL13, RPL13A, RPL14, RPL15, RPL17, RPL18, RPL18A, RPL19, RPL21, RPL22, RPL23, RPL23A, RPL24, RPL26, RPL27, RPL27A, RPL28, RPL3, RPL30, RPL31, RPL32, RPL34, RPL35, RPL35A, RPL36, RPL36A, RPL4, RPL5, RPL6, RPL7, RPL7A, RPL8, RPL9, RPLP0, RPLP1, RPLP2, RPS10, RPS11, RPS12, RPS13, RPS14, RPS15, RPS15A, RPS16, RPS17, RPS18, RPS19, RPS2, RPS20, RPS23, RPS24, RPS25, RPS26, RPS27, RPS28, RPS3, RPS3A, RPS4X, RPS5, RPS6, RPS7, RPS8, RPS9, RRBP1, RSL1D1, RTCB, RTRAF, RUVBL1, RUVBL2, S100A10, SAMD4A, SCFD1, SCRIB, SEC13, SEC16A, SEC24C, SEPTIN7, SF3B1, SF3B3, SFPQ, SGPL1, SH3BP4, SH3GLB1, SLC25A5, SLC25A6, SMC2, SMN1, SND1, SNRNP200, SNRPB, SNTB2, SPTAN1, SPTBN1, SQSTM1, STAT1, STAU1, STAU2, STOM, SYNCRIP, SYNPO, TACO1, TAF15, TAGLN2, TARDBP, TARS1, TCP1, THY1, TJP1, TJP2, TLN1, TMOD3, TNPO1, TNS1, TNS3, TOP1, TPM1, TRIM25, TRIO, TSLIG3A, TSLIG3B, TST, TTLL12, TUBA3D, TUBB, TUBB4B, TUBB6, TYMS, U2AF2, UBA1, UBAP2L, UMPS, UNC13D, UPF1, USP10, UTRN, VCP, VIM, XRCC5, XRCC6, YBX1, YES1, YTHDF1, YWHAH, ZC3HAV1

Column: 41467_2023_43470_MOESM4_ESM.xlsx-Cluster_list-Early
Caption: of the isolated SG samples identified a total of 442 proteins from the combined G3BP**1**  Supplementary Dataset 1
Genes (184): ACTB, ACTN1, AHNAK2, ASPH, ATAD3A, BAIAP2, CALM3, CAPRIN1, CAPZA1, CAPZB, CD59, CDK6, CLASP1, CNN1, CPSF6, CPSF7, CTNNA1, CTNND1, DDX1, DDX17, DDX5, DHX9, DLG5, EIF4A3, EWSR1, FBL, FLOT1, FLOT2, FUS, G3BP2, GLIPR2, GNAI2, GNAI3, GNG12, GPRC5A, H1-2, H1-4, H2AZ1, H2BC12, H3C1, H4C1, HNRNPA2B1, HNRNPA3, HNRNPC, HNRNPD, HNRNPDL, HNRNPF, HNRNPH1, HNRNPH2, HNRNPH3, HNRNPM, HNRNPR, HNRNPU, HNRNPUL1, ILF2, KANK2, KHDRBS1, KHDRBS3, KIAA1217, LARP4, LGALS1, LUZP1, MATR3, MISP, MPRIP, MYBBP1A, MYH10, MYH9, MYL12B, MYL6, MYO1B, MYO1C, MYO1D, MYO6, NOP56, NPM1, NUCLEOLIN, NUDT21, NUMA1, PABPC1, PABPC4, PARP1, PLEC, PLOD3, PPP1CA, RACGAP1, RACK1, RAI14, RALY, RBM14, RBMS2, RBMX, RPL10, RPL10A, RPL11, RPL12, RPL13, RPL13A, RPL14, RPL15, RPL17, RPL18, RPL18A, RPL19, RPL21, RPL22, RPL23, RPL23A, RPL24, RPL26, RPL27, RPL27A, RPL28, RPL3, RPL30, RPL31, RPL32, RPL34, RPL35, RPL35A, RPL36, RPL36A, RPL4, RPL5, RPL6, RPL7, RPL7A, RPL8, RPL9, RPLP0, RPLP1, RPLP2, RPS10, RPS11, RPS12, RPS13, RPS14, RPS15, RPS15A, RPS16, RPS17, RPS18, RPS19, RPS2, RPS20, RPS23, RPS24, RPS25, RPS26, RPS27, RPS28, RPS3, RPS3A, RPS4X, RPS5, RPS6, RPS7, RPS8, RPS9, RSL1D1, RTCB, RTRAF, RUVBL1, RUVBL2, S100A10, SEPTIN7, SF3B1, SGPL1, SH3BP4, SNRNP200, SPTBN1, SYNCRIP, SYNPO, TAF15, TARDBP, TJP1, TJP2, TOP1, TPM1, TSLIG3A, TSLIG3B, UPF1, XRCC6, YBX1

Column: 41467_2023_43470_MOESM4_ESM.xlsx-Cluster_list-Late
Caption: of the isolated SG samples identified a total of 442 proteins from the combined G3BP**1**  Supplementary Dataset 1
Genes (116): ACO1, AIMP1, AIMP2, ALDH18A1, ANXA1, ANXA2, ANXA5, ANXA6, AP1G1, ARHGDIA, ARHGEF2, ARHGEF40, ATIC, BAG2, BZW1, CAD, CAPZA2, CDK1, CFL1, CLIC1, CLTC, COPA, CRYAB, CSDE1, DARS1, DCP1B, DHFR, EDC4, EEF1G, EIF2AK2, EIF2S1, EIF3A, EIF3B, EIF3CL, EIF3E, EIF3F, EIF3G, EIF4A1, EIF4G1, EIF4G2, EIF4H, EIF5A, ELOB, ENO1, EPHA2, EPRS1, ERC1, ESYT1, FASTKD4, FHOD1, FLNC, FXR1, G6PD, GRSF1, HDLBP, HSP90AB1, HSPA8, IARS1, IGF2BP2, ILK, IPO4, KARS1, KPNA2, KPNA6, KPNB1, LSM14B, MAGEC1, MAGED2, MARS1, METAP1, MPST, NCAPD2, NDC80, NDUFA5, NDUFA6, NONO, NQO1, NT5DC2, PA2G4, PAFAH1B3, PBK, PCBP1, PKM, PMVK, PPIA, PPP2R5D, PRKRA, PSMA5, PSMC3, PSMD2, PSPC1, PUS1, QARS1, RARS1, SEC13, SEC24C, SFPQ, SH3GLB1, SND1, SNRPB, STAT1, TACO1, TAGLN2, TARS1, TNPO1, TNS3, TRIM25, TRIO, TST, TTLL12, TUBA3D, TYMS, UBA1, UMPS, UNC13D, VCP

Column: 41467_2023_43470_MOESM4_ESM.xlsx-Cluster_list-Invariable
Caption: of the isolated SG samples identified a total of 442 proteins from the combined G3BP**1**  Supplementary Dataset 1
Genes (85): ABCF1, AP2A1, AP2B1, AP2M1, ATXN2, CCT3, CCT6A, CHCHD3, CKAP5, CNN3, CNOT1, DCTN1, DDX20, DDX3X, DDX6, DHX30, DKC1, DNAJA1, DNAJC13, DPM1, DST, DYNLL1, EIF3D, EIF3I, EIF3L, EIF4E2, FLNA, FNDC3B, FSCN1, FUBP3, G3BP1, GCN1, GEMIN4, GEMIN5, GIGYF2, GNB2, GSN, HNRNPA1, HNRNPK, HNRNPL, HSP90AA1, KIF23, LSM12, MACF1, MAGED1, MOV10, MTHFD1, PALLD, PKP2, PLOD1, POLR2B, PRDX1, PRKDC, PTBP1, RAN, RBM4, RECQL, RFC3, RFC4, RFC5, RRBP1, SAMD4A, SEC16A, SF3B3, SLC25A5, SLC25A6, SMC2, SMN1, SNTB2, SQSTM1, STAU1, STAU2, TCP1, TLN1, TMOD3, TUBB4B, TUBB6, U2AF2, UBAP2L, USP10, XRCC5, YES1, YTHDF1, YWHAH, ZC3HAV1
